Paper: PMC8646091 (part 1 of 3)
Gene lists read by software from the paper's tables and supplementary files (Rummagene). Names were converted to human gene symbols, whatever the organism studied; row order is not kept.

Column: Table_8.xlsx-Summary-Supplementary_Table_S8_Marker_genes_for_ovine_abomasum_tuft_cell_sub-clusters_1_2_and_3_Log_Fold_Change_0_25_Ranked_on_Log_FC
Caption: Click here for additional data file
Genes (122): SACK1D, AGR2, CTSC, BTG2, ASRGL1, AKAP1, FOXA1, H2AC11, KCTD20, TOP2A, UBE2C, CTSS, EDN1, GPM6A, SGK1, HOOK1, CAPN5, NPEPPS, H2BC18, ITPKC, DUOXA2, GKN1, ICAM1, OTUD1, RAB11FIP1, NET1, MLPH, PLK2, TCIM, TYROBP, TNS4, ARHGAP18, TENT5A, LRATD1, RETN, CCL25, TNF, GMNN, GIPC2, GKN2, TNIP3, SYTL2, TNFRSF21, EME2, ANLN, KHNYN, TAGAP, SOD2, PLAC8, QPRT, SGK2, CTSZ, LRRC8A, NR1H3, TNFSF15, GALNT5, NFAM1, MCRIP2, PCLAF, ABL2, AHNAK, NCF4, AHCYL2, HES1, LZTS1, IL2RA, GCNT3, CTSD, ACP5, GHRL, MXD3, VPREB1, SDC3, CYP51A1, MYO6, CDH17, ANXA10, TIMM8A, PAWR, IL7R, IL17RC, GARIN4, IGSF5, TBXAS1, ATP5MC1, ZNF667, PLAU, FAM174B, ADGRE1, JCHAIN, TIMP2, RGCC, TMEM151A, TSC22D2, MUC13, LIPA, CDC20, LPCAT3, PHLDB2, ITGA6, CBS, TFPI2, APOA1, BASP1, ITGB6, NASP, SYNE2, NNT, ZC3H12C, FOXA2, SDC4, TFF2, STMN1, NHSL1, RAB11FIP2, GPRC5A, FMN1, H1-4, CXCR4, SH2D7, RAB37, S100A8

Column: Table_8.xlsx-Summary-Unnamed_1
Caption: Click here for additional data file
Genes (5): CLCA1, IHH, PLTP, GALNT12, MPEG1

Column: Table_8.xlsx-Summary-Unnamed_2
Caption: Click here for additional data file
Genes (128): DSTN, IFI6, ANXA1, RBMS2, TOMM5, TFF3, NPC2, SPIB, TAMALIN, CYC1, UBE2S, POU2AF3, PTGS1, IL17RB, CTTN, MGST3, FDFT1, H2AZ1, TSPAN6, MDK, CA2, ATF3, SMAD1, CKAP4, ERLN, MGST1, IDI1, IRX3, FNBP1L, WFDC2, PRSS22, S100A13, SQOR, LDHB, TSPAN3, TSPO, LAP3, NFE2L3, PERP, IGFBP2, CYSTM1, FAM162A, CASP6, ALAS1, TMEM45B, CXXC5, FTL, COX7A2, LGALS3, TSTD1, PLPP2, RNASE4, MX2, GCHFR, LGALS4, RGS13, HEBP1, TM7SF2, S100A2, ALOX5AP, ID3, OVOL2, EPHB1, IDH1, HERPUD1, GAMT, MGST2, C2CD4B, PLGRKT, PDLIM1, TAGLN2, MX1, ACTG1, KLF5, FABP3, ASCL2, GADD45A, BHLHE40, PSMB5, FOSB, EPS8L3, CAMK2D, HSPB1, FBLIM1, IL1RN, PRR13, TXN, TPM1, MARCKSL1, CLIC1, KRT18, S100A10, MKRN2OS, MDH1, C1R, RFC3, SDR16C5, MS4A8, CXCL17, CD151, CLDN18, SEC11C, CEBPD, GNG13, AGPAT2, SPINT2, SMC4, FBP1, KRT23, RFLNA, KRT8, PRDX5, TSPAN1, SERPINA1, CLU, SYNE4, BICDL2, AP1M2, DUT, CD9, ATP5F1A, ISOC1, HEBP2, MAPK13, FHL2, PLS1, AIF1, RBPMS

Column: Table_8.xlsx-Sub-cluster_1-Unnamed_0
Caption: Click here for additional data file
Genes (436): POU2AF3, SYTL2, MYO6, ITPKC, PAWR, TSC22D1, ACP5, RBMS2, FAM20C, TFF3, AVIL, ARHGAP21, TSPAN3, SPTBN1, CXCL16, RGS13, REXO2, ATP5MC1, GARS1, CD151, ARHGAP18, PHLDB2, TFPI2, LTC4S, HEBP2, ANLN, ASCL2, MGST2, CA2, FTH1, S100A16, UBALD2, SPATS2L, HES1, GMNN, HOOK1, PRXL2A, RBPMS, C1S, IRX3, HEBP1, VSIG1, BASP1, SPIB, PTPRF, RAB11FIP2, KNL1, CIST1, ACTG1, IGSF5, TMEM98, MARCKSL1, STRBP, CAMK2D, IDO1, FAM174B, FOSB, BZW2, MCRIP2, S100A2, FAM241B, CKAP4, GPSM2, GALNT12, BTG2, B3GALT2, MAL2, NHSL1, ASRGL1, TM7SF2, EHF, ZC3H12C, GAMT, IQGAP2, FDPS, TMEM45B, NFE2L3, AHNAK, SDC4, CPD, AHCYL2, SGK2, RGCC, RND3, ADGRE1, GHRL, OVOL2, IGFBP2, TNF, RAB37, MX2, PLS1, TIMM8A, AKAP1, NFKBIZ, MISP, NPDC1, TSC22D2, PIGR, NPC2, GALNT5, DSTN, CFB, MAFA, TES, CREG1, C2CD4B, APOA1, GAP43, LPCAT3, QPRT, TYROBP, CTSD, FDFT1, ABL2, TSPO, NFAM1, CD2AP, EPS8, KCTD20, ITGB6, MXD3, PCLAF, RFC3, DDR1, TRIP13, SMAD1, HNF4G, FKBP11, WARS1, LDHB, S100A14, HDGF, ENC1, CDKN1A, MARVELD3, GZMA, CLDN18, CBS, TBXAS1, CXXC5, RORC, SACK1D, ARHGAP5, CREB3L1, CTSS, C1R, MUC13, CXCR4, PGA5, TST, JUN, EPHB1, SPINT2, COXFA4, ARL11, LGALS9, ERLN, BCL2L15, TM4SF4, TPM1, PLGRKT, PRR13, HMGCS1, EPHX1, KRT23, IDH2, ASL, PLK2, CD52, SEC11C, ANXA10, WFDC2, EZR, TMEM54, GCNT3, NNT, FTL, IL2RA, FABP3, CAPG, FBLIM1, CGN, TUBA1B, H1-2, GARIN4, CD9, RFLNA, SYNE4, MS4A8, FOXA2, KIT, IFI6, UBE2C, S100A13, ATF3, BICDL2, CAPN5, HSPH1, FGFR3, ALDH2, DSG2, LZTS1, KRT8, MLPH, MISP3, EPS8L3, CST3, SDC3, IL17RC, MAFF, IFI30, RANBP1, HSPA1A, PTGS1, AP1M2, AIF1, CKMT1A, S100A10, TAGAP, MAP2, CFI, TUBA1A, CFD, ZFP36, CLTB, CTSC, PLPP2, AGR2, LIMA1, CYC1, HERPUD1, NDUFS1, CLU, ISOC1, EGR1, SYNE2, SOD2, EHD4, PPP2R3A, TCIM, TSPAN6, TENT5A, ELOVL6, ID1, MDK, FHL2, CDA, JUP, TAX1BP3, ARHGEF28, CLCA1, RAB11FIP1, RNASE4, NASP, CEBPD, SLC16A7, CRIP1, JCHAIN, IL7R, EME2, PDGFA, RETN, FOXA1, DUOXA2, FNBP1L, IFNG, FOS, HSPD1, GSTM3, AFDN, TNFRSF21, NR1H3, HSPB1, PDLIM1, IDH1, SQLE, MPZL2, MX1, LIPA, CTSV, CLDN7, PRSS22, MYC, CD99, ENHO, ALOX5AP, SERINC2, SPATS2, MUC1, TAMALIN, SMC4, ACSS1, ADAM10, PRR15, TUBB4B, GIPC2, PPARG, SQOR, EIF6, LRRC8A, EDN1, MGST1, CYP51A1, DSP, GNG13, SLC25A4, SLC12A2, CXCL17, DUSP1, CCN2, IL1RN, SGK1, VCL, RAP2B, TSTD1, S100A8, UBE2S, PHLDA1, NPEPPS, IL17RB, ICAM1, KLF5, CCNB1, GADD45A, H2BC18, OTUD1, CCND1, SOX4, LAP3, LGALS3, ANXA1, HMGA1, SFTA2, FBP1, LRATD1, PLAAT3, ATP8B1, KPNA2, ATP5F1A, ERBB3, GADD45G, CDC20, AGPAT2, NCF4, MAFG, H1-4, SLC2A1, CTNNA1, TOMM5, FAM234A, CCL25, NET1, GRN, LSR, TIMP2, IDI1, KCNF1, ITGA6, KHNYN, CEACAM1, MAGI3, TLCD1, BHLHE40, KLF3, ANXA4, PLAU, NR4A1, CDH17, SDR16C5, FBL, MKRN2OS, GCHFR, SH2D7, PRDX5, TNFSF15, PSPH, HSPA4L, YES1, SPON2, IMP4, CLDN4, ANXA2, MAPK13, FKBP4, GKN1, IER3, PSMB5, KCNK1, KCNQ1, TOP2A, FMN1, FILIP1L, TXNIP, ZNF667, CTTN, KRT18, EVA1B, H2AC11, LRRK2, CYSTM1, GPRC5A, SERPINA1, STMN1, BAG3, TKT, TNS4, CTSZ, HOXA3, TM4SF1, ALAS1, TFF2, S1PR1, RAB25, GKN2, H2AZ1, LMO7, TMEM151A, ALOX5, ENPP4, TXNDC17, SH3YL1, ELF3, GPM6A, NOSTRIN, LGALS4, ID3, TNIP3, CLIC1, KLF4, VPREB1, MDH1, PLAC8, C3, MANSC1, EIF4EBP1

Column: Table_8.xlsx-Sub-cluster_2-Unnamed_0
Caption: Click here for additional data file
Genes (208): SPON2, IL1RN, NFKBIZ, EZR, CFB, STRBP, H2BC18, PCP4, KCNK1, FKBP11, SH3YL1, C1QC, FTH1, ATP8B1, GCNT3, CLCA1, FKBP4, FAM20C, COX7A2, GZMA, PERP, ITPKC, GALNT12, CDH17, RGS1, ISG20, SHISA3, SPATS2L, MARCKSL1, CASP6, H1-4, AVIL, PIGR, SH2D7, TYROBP, EIF4EBP1, KRT19, TLR2, IFI30, KLF3, IHH, KLF5, THBS1, MPEG1, IDO1, SQLE, KIF21A, FAM234A, EPS8, NFKBIA, FGFR3, PLPP3, AKAP1, FOXA1, IMP4, CKB, PIK3C2G, GRN, ARL11, MZB1, KHNYN, TLCD1, HSPD1, PRR13, MUC1, PTGS1, CAPN5, LAMB3, HOOK1, ZBTB7C, MSLN, TIMM8A, OTUD1, UQCRQ, TCIRG1, TM4SF4, MAGI3, SLC2A1, C3, SLC16A7, SYNE2, ETHE1, CRIP1, PA2G4, IER3, KPNA2, CLTB, TUBB4B, TUBB6, PYCARD, TSC22D2, GARIN4, ENPP4, CD83, NUSAP1, ASGR1, ISG15, KCNQ1, NFAM1, PHLDB2, TBXAS1, TNFRSF21, IDH2, LYZ, CST3, SERINC2, CPD, ACP5, SEC11C, IRF1, IL17RB, LPCAT3, ASL, IGSF5, ASRGL1, ALOX5AP, SERPINA1, TM4SF1, RHOC, SELENOP, EXPH5, TMEM54, CTSS, B4GALT1, CD2AP, TES, BRI3, APOE, EHD4, VPREB1, CDA, TAGLN2, CKAP4, MISP, CTSZ, S100A16, CXADR, DUSP1, CD68, DRAM1, BATF2, PTPRF, PDLIM1, HERPUD1, HBEGF, ARPC1A, GKN1, NPDC1, FBL, ALOX5, MGST3, CD52, GALNT5, ATP5MC1, EGR1, GKN2, DAAM1, CLU, AMIGO3, MYO6, LAP3, TMEM151A, ANXA10, GIPC2, KLF4, TSC22D1, PGA5, BLVRB, EME2, NAAA, STMN1, RND3, CELA1, ASCL2, MCRIP2, AHNAK, CTSV, ARHGAP21, CCL25, CENPW, TNF, ALDH2, BTG2, CBS, LTC4S, NDUFS7, CXCL17, CFD, TSPAN1, TKT, TMEM125, PLTP, HAMP, SOX4, ZFP36, HMX2, HES1, DERL3, B3GALT2, CCL2, LTF, CTNNA1, CD74, PCLAF, F11R, NPEPPS, S1PR1, HSPH1

Column: Table_8.xlsx-Sub-cluster_3-Unnamed_0
Caption: Click here for additional data file
Genes (330): PGA5, KIF21A, TAGLN2, SPTBN1, CYC1, EHD4, HNF4G, PCLAF, TENT5A, TCF7L2, ANXA4, LRATD1, IL1RN, RNASE4, CGN, SQOR, NFAM1, AGPAT2, KCNF1, PRSS23, TNIP3, ITPKC, TXNIP, TSPAN1, IL7R, TNS4, FLNB, PPP2R3A, IDH2, CLDN4, CPD, GCHFR, COX7A2, AFDN, AMIGO3, FOSB, ID1, CD9, RNF144B, NPC2, NFKBIA, RAB25, TM7SF2, CXXC5, H2AZ1, CEBPD, OTUD1, HSPB1, ARHGAP5, NR4A1, GKN1, KRT18, CYSTM1, FBP1, NNT, EPHX1, ZDHHC9, PLK2, WFDC2, GKN2, FAM241B, LYZ, RFLNA, LRRC8A, GARIN4, DUSP2, HSPA1A, IQGAP2, ISOC1, FNBP1L, CCL20, KCTD20, SLC25A4, PRR13, TM4SF4, ANXA1, CTTN, KRT23, RGS1, AIF1, S100A8, TOMM5, S100A10, LPCAT3, MUC13, CD151, NCF4, ISG15, SH2D7, PLPP3, HEBP2, MISP3, FAM162A, GCNT3, TMEM54, KLF5, S100A13, IRF1, TSTD1, TNFSF15, MGST3, ALAS1, DAAM1, SYNE4, TSPO, BHLHE40, TSPAN6, SIRPA, CLU, H1-4, COXFA4, MKRN2OS, BRCA2, BICDL2, TXN, ARL11, SYTL2, MAFA, ADGRE1, UBE2S, LIPA, TPM1, MAPK13, MX1, LAP3, MX2, C1QC, LIMA1, GAMT, MYO6, EPS8L3, UQCRQ, CELA1, SPIB, TAMALIN, TSPAN3, KHNYN, CTSC, ELOVL6, HES1, ERLN, ITGA6, IGFBP2, KIF20B, S100A2, MXD3, PERP, ALOX5AP, EPS8, CXCL17, ANXA3, RBPMS, ASRGL1, MAL2, TAGAP, GAN, CD2AP, GNG13, AKAP1, ANXA10, JCHAIN, ID3, MAP2, EPHB1, LMNB1, PYCARD, PSMB5, PLAU, SYNE2, ACP5, FBXO32, MAGI3, PTGS1, GALNT5, LGALS3, C1R, DUT, SDC3, GHRL, H1-2, GADD45G, AP1M2, ADIRF, NOSTRIN, MLPH, IDI1, TFF2, DUOXA2, TMEM265, IFI6, CTSD, OVOL2, HOXA3, PHLDA1, FHL2, RGS13, MGST1, C2CD4B, IDH1, FAM174B, LDHB, ABL2, RIOK3, EME2, RGCC, FILIP1L, FABP3, TSC22D2, CKMT1A, RBMS2, KIT, MAFF, POU2AF3, CD68, PDLIM1, ICAM1, NPEPPS, IER3, PLS1, ACTG1, PCYT2, CEACAM1, CXCL8, TCIM, MSMO1, CD52, JUP, LGALS4, RAP2B, NFE2L3, NASP, EIF4EBP1, SEC11C, SPINT2, IL17RC, SDR16C5, MGST2, TNFRSF21, ETHE1, IL17RB, DUSP1, JUNB, AGR2, BTG2, EXPH5, DSP, TNF, IL2RA, CAMK2D, RETN, H2BC18, NET1, RND3, CLDN18, MS4A8, SERPINA1, TLR2, ATP5F1A, LSR, FMN1, FTL, SOD2, SMC4, PRDX5, RAB11FIP2, PRSS22, CAPN5, CASP6, PTPRF, ARHGEF28, TMEM45B, PLAC8, SDC4, PLGRKT, SMAD1, CKAP4, IFNG, IRF7, ATF3, THBS1, FBLIM1, ZC3H12C, FDFT1, HEBP1, CTSS, MZB1, PIK3C2G, NFKBIZ, CA2, MAFG, MUC1, PDGFA, SAMD9, NKG7, PCP4, LGALS9, FTH1, SGK1, STMN1, KRT8, LMO7, MARCKSL1, SLC2A1, MCRIP2, MDH1, S100A5, GADD45A, RAB11FIP1, SMAGP, GPM6A, CLIC1, PLPP2, SH3YL1, IRX3, DSTN, TFF3, FAM20C, MDK, TSC22D1, ASCL2, GZMA, RFC3, HERPUD1, ALOX5, TIMM8A, VPREB1, VCL, AHNAK, ARHGAP21, P4HB

Column: Table_5.xlsx-Summary-Supplementary_Table_S5_Marker_genes_for_ovine_abomasum_mucosal_cell_types_Log_Fold_Change_0_25_Ranked_on_Log_FC
Caption: Click here for additional data file
Genes (463): ALDH1A1, TXNIP, BRI3, TNFRSF12A, PRSS8, FOXA1, ITPKA, TSPAN6, GMDS, IL17RC, CHEK1, IDH1, MAPK13, CTSV, KRT20, CXCL5, RHPN2, IFRD2, LAP3, RAP2B, THBS1, BZW2, SLC6A14, KCNK1, SPATS2, TFF1, MAL, ATP5MC1, EGR1, FGFR3, MTUS1, LIMA1, MSMO1, MUC1, EPS8, TMPRSS2, GAMT, CLDN4, HMGA1, PLLP, CHP1, EHD4, S100A10, CRYAB, CXADR, CDH1, GCNT3, SLC16A1, SQLE, FDPS, SLC25A5, TSPAN1, ID1, RBPMS, JUN, CPM, TMEM45A, LAMB3, KLF4, NR2F2, IRX3, HDGF, STX19, SH3YL1, GARS1, CXCL3, TOMM5, TRIOBP, CBS, PLAU, HSPB1, TSC22D1, EPHX1, PCYT2, CKMT1A, S100A4, RAB25, YBX3, SELENOM, CLIC1, CDH17, MX1, ADAM10, HSPD1, KLF6, GOLM1, EPHA2, EHF, CALML4, EMP1, RIOK3, PKIA, S100A16, FNBP1L, CFB, CCN1, CEACAM1, BACE2, S100A14, ALDOC, PHLDA1, FRMD4B, CA2, LPCAT3, CLTB, RAB11FIP1, ERLN, RASEF, MLPH, LMNA, AGR2, LXN, PRR15L, TST, CAPN8, CTNNA1, APP, VSIG2, TAX1BP3, WFDC2, ALAS1, SMIM5, HNF4G, PRDX5, CBLC, TRIB1, YES1, BAG3, MS4A8, ZBTB7C, ITPKC, RELL1, LSR, EXPH5, RETSAT, MAFF, TPM4, LRRC1, PDGFA, P4HA2, MAL2, PLA2G2A, C1QBP, GOLT1A, CLDN18, SDC1, NDUFS7, GRTP1, CAPN2, C3, VCL, BOLA3, GALNT7, ARPC1A, MCRIP2, ITGB4, MFSD2A, PTPRF, FAM241B, IRF6, TSTD1, TNS4, KDELR3, CCL25, TUBB4B, CYSTM1, UQCRQ, MYO6, PLGRKT, EDN1, FOXA2, AGPAT2, HOOK1, ZDHHC9, ANXA3, TSPAN15, RND1, S100A13, CELA1, SLC22A5, ANXA10, ANKS4B, PSMB5, PLAAT3, BIN1, ATP1B1, RHBDL2, TMEM98, TNFRSF21, BCAS1, GATM, RAB27A, COX7A2, DUSP1, PLAC8, ETHE1, LGR4, SHROOM3, TLCD1, KRT10, NDRG1, GCLM, FA2H, CD24, C1GALT1, GALNT12, TINAGL1, STRBP, CLU, MTTP, CTTN, FAM234A, F11R, MANSC1, B4GALT1, KNG1, PIGR, CXCL11, IGSF5, ENDOD1, PRR15, TSPO, TMEM265, STARD10, AK1, GLUL, FKBP4, ARHGAP5, TJP3, NPEPPS, SH3BGRL2, TCIM, BCL2L14, GSTA2, FERMT1, ACTG1, EZR, EIF4EBP1, CYCS, PLPP2, ACSS2, GCHFR, SERINC2, F3, GLO1, SLC2A1, LTF, TMCC3, ADAM28, CDC42EP1, PSAT1, TCF7L2, AVPI1, DSG2, RASSF7, CCN2, TNFSF15, GKN1, PLS1, ANXA1, MACC1, CCDC34, FDFT1, BLVRB, PRSS22, GKN2, ELF3, GALNT3, TPM1, AHSG, ERBB3, IDI1, FHL2, CEBPD, TMEM54, PLP2, PGA5, IER3, RAB32, VSIG1, HEBP2, ID3, TUFT1, FABP3, FBLIM1, PDLIM1, SERPING1, FGFBP1, APLP2, SGK2, SCD, FLNB, HBEGF, HTATIP2, CKAP4, LAPTM4B, HS3ST1, DSTN, NSDHL, FOXA3, CAMK2D, ESRP1, ANKRD1, NET1, TXN, SLC44A4, LYPD6B, MGST2, BAIAP2L1, SERPINF2, ERRFI1, IQGAP2, NOXO1, PGC, ATP8B1, PLK2, MID1IP1, HES1, MPZL2, SPINT2, LTA4H, CYP51A1, PRR13, RFLNA, MGST3, TMEM61, HAMP, TFF2, ATF3, MKRN2OS, TMEM171, ELOVL6, STEAP2, CASP6, KRT18, NEURL3, SLC5A1, TSPAN3, MISP, RCAN1, CD2AP, PSPH, TMEM125, KIF21A, KRTCAP3, CA9, VNN2, TMEM45B, ITGA6, IGFBP3, GNG12, MALL, TFPI2, GPRC5A, FOS, AK2, STYK1, LGALS9, CD9, TM4SF1, FAM162A, GOT2, RND3, SPDEF, PRSS23, ANXA4, S100A5, GRAMD1C, SMAGP, REXO2, PRXL2A, KLF5, ITGB6, MLLT3, IL1R2, FILIP1L, TGM2, LGALS4, PLAUR, JUP, FBL, PHGDH, MCU, MDH1, P4HB, ATP5F1A, ITPK1, CCL20, WARS1, PERP, EIF6, KCTD14, SPTBN1, KRT7, SLC67A1, CCND1, NFE2L3, LMO7, CDC42EP5, CYSRT1, HERPUD1, IHH, CLCA1, ASL, TES, RHOC, FABP5, B3GNT3, GADD45A, PLEKHB1, GIPC2, RHOU, PDZK1IP1, CDKN1A, TXNDC17, TAGLN2, KLF3, SERPINH1, S100A2, PPARG, PRAG1, HMGCS1, CREB3L1, AFDN, BICDL2, CYP2C18, IRF7, PLSCR2, CXCL17, VIL1, CPD, FAM13A, CKB, KRT19, CFI, TUBB3, EPCAM, NKX6-2, CYC1, SPATS2L, TFF3, CAVIN3, ANXA2, CST6, RHOD, OLFM4, CD151, KRT8, PARD6B, AREG, SPTSSB, AP1M2, AMOTL2, CHI3L2, NPDC1, SQOR, SFTA2, TKT, NOSTRIN, CIST1, FAM174B, DSP, INSIG1

Column: Table_5.xlsx-Summary-Unnamed_1
Caption: Click here for additional data file
Genes (34): TWIST1, CCL3, CD3E, CRIP1, CD52, NKG7, MT2A, TNFRSF18, GNLY, PRF1, CRTAM, TNFRSF9, IKZF2, CD69, PRKAR2B, RGS1, IFNG, GZMM, CD7, CXCR6, TMEM176B, TM4SF5, GZMA, CCL4, CTSW, CD8A, CCL5, RAP2A, HOPX, XCL2, TESC, CD96, CCND2, CALHM6

Column: Table_5.xlsx-Summary-Unnamed_2
Caption: Click here for additional data file
Genes (37): HOPX, CD3E, TNFRSF4, CD69, CD40LG, CTLA4, SH2D1A, CXCR4, TNFRSF25, JUNB, TNFRSF18, IL7R, GPR183, LAG3, IL22, TNFRSF9, IKZF2, RGS1, CRIP1, LTB, IL2RA, CCND2, RHEX, IL17A, TCF7, CD4, METRNL, SRGN, EMP3, XCL2, BHLHE40, CTSW, CITED4, CD52, DTX1, DUSP2, ICOS

Column: Table_5.xlsx-Summary-Unnamed_3
Caption: Click here for additional data file
Genes (214): RGS10, CLDN1, IL10, LGALS1, CXCL11, LIPA, C1QC, TUBB6, CXCL2, CLEC4D, TYROBP, FTL, IL1A, SOD2, CD86, SNX10, SLAMF8, C1QA, CTSD, ALDH2, CHI3L1, ALAS1, ACP5, LRRC25, MX2, PLBD1, SELENOP, ALDH3B1, CTSZ, GPNMB, SCIN, RARRES1, CDC42EP2, ASGR2, MSR1, BASP1, SAA2, BPI, DAB2, FCER1G, TFRC, NFAM1, FABP5, SERPINE1, PEPD, NFKBIZ, TLR2, PLA2G7, CSF2RB, IER3, CTSL, CD83, IDH1, LY75, BHLHE41, CLEC5A, FCGR3A, CXCL16, CLEC4E, SCPEP1, DUSP2, CFP, GK, NPC2, ANXA3, SIRPA, CXCL9, RGS1, LDHA, HVCN1, FCGR1A, CA2, IFI6, TNF, STOM, CLIC2, RNASE4, LGALS3, AOAH, FGL2, STXBP1, SDC4, ZC3H12C, BTK, AIF1, CSF1R, RETN, TBXAS1, PIM3, XDH, AXL, TIMP2, APOE, SLAMF7, MGST1, CARD9, SPP1, TNFSF13B, FCGR2B, NUPR1, ASRGL1, NLRP3, CTSH, GSN, BLVRB, CEBPD, GPR84, TCIRG1, EMILIN2, CD68, BATF3, EID2, ALDH1A1, PSAP, CXCL3, CREG1, PDCD1LG2, BCL2A1, CSTB, TNIP3, TNFAIP6, MPEG1, CD40, CXCR4, HMOX1, KYNU, RAB32, PYCARD, NCF4, SRGN, FABP7, CFD, ARL11, SLC40A1, NFKBIA, CD14, TGFBI, IL1RN, IL1B, CST3, PLA2R1, MCOLN3, DNASE2, SDC3, LYZ, CXCL10, IL4I1, IDO1, CCL3, CXCL5, CYBB, IL7R, TFEC, NFE2L2, CTSS, CTSB, MMP14, TXN, PLTP, ADA, CLEC10A, RARRES2, IER5L, PECAM1, METRNL, C1QB, CCDC88A, VIM, HTRA1, AKR1C4, ICAM1, TSPAN4, LGMN, SCIMP, MS4A8, CLEC6A, ABCA6, PLIN2, ARAF, CLEC4A, GRN, NAAA, GNB4, NR1H3, MRC1, DRAM1, GPBAR1, CD74, BRI3, CAPG, HEBP1, HK3, CLEC3B, IL18, RGL1, FTH1, CD180, SGK1, MT2A, LAMP1, SRD5A1, ST6GALNAC2, SH3BGRL, ATP6AP1, GSTM3, TKT, EBI3, CXCL8, IFI30, NAPSA, CD84, GPR183, CTSC, DUSP6

Column: Table_5.xlsx-Summary-Unnamed_4
Caption: Click here for additional data file
Genes (30): TXNDC5, MEF2C, AQP3, EMP3, ADA, CD79B, CKAP4, HERPUD1, TNFRSF13B, UBE2S, BTK, VPREB3, MZB1, SEC11C, TNFRSF17, DERL3, POU2AF1, JCHAIN, RGCC, CD99, UBALD2, PCLAF, EAF2, PARM1, VPREB1, PIM3, FKBP11, TCF4, BAG2, CCR10

Column: Table_5.xlsx-Summary-Unnamed_5
Caption: Click here for additional data file
Genes (217): EPS8L1, PGC, PGA5, KLF3, FMN1, CREB3L1, MUC20, ZNFX1, JUN, GALNT7, KCNK1, IFIT2, SLC22A5, GKN2, CLDN18, HS3ST1, AMOTL2, SYNE2, FGFR3, YES1, GAN, EZR, CEACAM1, ITGB4, SPTSSB, KRT18, SQLE, TMCC3, AREG, KLF5, RAP2B, DUSP10, CFAP45, KRT80, ARHGAP5, PIGR, SPTBN1, DUSP1, NEURL3, IER5L, CD9, KRT8, FOXA2, BTG2, SDC4, SH3BGRL2, TNFSF15, EPHA2, VNN2, PLPP2, LSR, MACC1, PLAU, TCF7L2, BNIP5, CPD, TSPAN1, CD2AP, RETSAT, PHLDB2, CLCA1, HOOK1, FBLIM1, LAMB3, EHF, PLS1, RASEF, TSC22D2, RFLNA, FILIP1L, MID1IP1, CAPN8, AHNAK, ERO1A, COL18A1, TPM4, HSPA1A, ANKRD1, CXCL10, NECTIN3, SAMD9, EXPH5, SCD, DSP, STYK1, CXCL17, CDH17, ELOVL6, TCAF2, CCN1, LAMA3, H1-4, RAB27A, MARCKSL1, STRBP, FAM234A, CTNNA1, NUPR1, BAIAP2L1, ARHGAP21, MYO10, RND3, SERINC2, UGCG, MAFG, TENT5A, S100A2, TMPRSS2, GIPC2, DAAM1, LRRC1, GCNT3, KRT19, TMEM54, ICAM1, SLC4A2, COL27A1, ITGB6, TJP3, TMEM45B, SMAD1, CLDN4, GALNT12, FERMT1, RCAN1, EPCAM, ASL, EGR1, CDH1, MUC13, RAB11FIP1, LGALS9, CIST1, IL17RC, EPHX1, ALAS1, TUFT1, SGK2, PRAG1, HES1, ITGA6, EPN2, LIMA1, CENPF, CXADR, PRR13, H1-2, TSPAN15, SLC20A1, KRT7, GPRC5A, C1GALT1, BCL2L14, PLAC8, ANXA10, MAB21L4, IGSF5, ATF3, ERRFI1, ZNF667, CAPN5, RNF144B, ITPK1, NOSTRIN, GKN1, PHLDA1, CST6, HNF4G, CEBPD, S100A4, KLF6, LMO7, TNS4, ERBB3, SYTL2, IL1A, TINAGL1, TSC22D1, PTGR1, BMP2, IGFBP3, PTPRF, CD24, TNFRSF21, MAL2, INSIG1, SPINT2, KLF4, CGN, GALNT5, FAM13A, EVPL, GADD45A, TMPRSS4, RHPN2, MYO6, SLC44A4, KIF21A, MISP, MUC1, ELF3, FLNB, AFDN, CDC42EP5, GALNT3, TCIM, PPARG, GLUL, FBXO32, S100A13, SLC6A14, VSIG1, THBS1, SPATS2L, WEE1, IL1R2, ITPKC

Column: Table_5.xlsx-Summary-Unnamed_6
Caption: Click here for additional data file
Genes (127): HMGB2, IL1R2, SLC1A5, ETS2, TLR2, NFAM1, NUPR1, PLAU, S100A12, CDA, SOD2, C5AR1, MX1, UBALD2, SAA2, UPP1, ATF3, MX2, CXCR1, DUSP1, FCER1G, BCL2A1, CFP, ZFP36, AREG, TGFBI, F3, OSM, MEFV, TYROBP, ATP6AP1, ICAM1, SRGN, CXCL2, NLRP3, DRAM1, IL1B, IFIT1, RGS18, S100A8, CLEC4D, PTX3, PLAUR, S100A9, SERPINE1, SLC40A1, SNX10, PLSCR2, IL2RA, TNIP3, KLF10, FKBP11, FGL2, TREM1, IRF1, NFKBIZ, MARCKSL1, IL1RN, CHI3L1, RNF144B, ALDH2, CCL4, TRIB1, PTAFR, ZC3H12C, IFIT3, DUSP2, CPD, DUSP6, DHRS9, PLEK, ANXA1, EGR1, SH3BGRL, SELL, AIF1, CCL8, HVCN1, CYBB, GPR84, IFIT2, ZNFX1, MS4A8, ANKRD22, IER3, CSF1, TSPO, TXNIP, LRRK2, MGST1, SAMD9, GK, IL1A, IER5L, CXCL8, FCGR3A, NFKBIA, B4GALT1, TGM2, JUNB, TAGAP, TNFAIP6, TNFSF13B, EIF4EBP1, CLEC4A, OLR1, LDHA, BATF3, PLBD1, BASP1, GLIPR2, ISG15, CSF3R, CCL3, HK3, IER2, NCF1, ISG20, C3, VIM, IRF7, CD14, RGS10, METRNL, SGK1, SDS, MARCKS

Column: Table_5.xlsx-Summary-Unnamed_7
Caption: Click here for additional data file
Genes (149): TOP2A, CENPH, ASF1B, TNFRSF18, CDCA3, CKAP2, PTTG1, KPNA2, CDKN2D, SMC4, CDCA2, MCM3, ECT2, NCAPG, FBXO5, UHRF1, MCM4, CDK1, SPC25, LDHB, H1-2, BRCA1, TPX2, KIF23, CENPL, CCND2, STMN1, CKS2, GZMA, SH2D1A, RGS1, HMMR, HMGB1, NCAPD3, NDC80, HOPX, CENPP, BIRC5, MXD3, TUBB4B, CENPW, CCDC34, TK1, MKI67, CITED4, CD96, CD8A, UBALD2, KIF20B, TNFRSF9, MND1, MDH1, UBE2S, CD4, ACTG1, PARPBP, TTK, CD3E, CRIP1, IL17A, CCNB3, KIFC1, MIS18BP1, KIF22, MCM10, TUBA1B, TNFRSF25, CXCR6, AURKA, NUSAP1, NUF2, BUB1, LAG3, NT5C, IFNG, RRM2, NKG7, MSH6, IKZF2, IDI1, CENPN, HJURP, TRIP13, PCLAF, DCTPP1, CENPE, KIF15, FBL, CCNA2, CEP55, LMNB1, CCL4, CTLA4, AURKB, RACGAP1, ASPM, CDC20, DTYMK, MTFR2, CENPK, UBE2C, SPC24, PA2G4, KIF18A, SGO2, MYBL2, PRC1, IL2RA, UQCRQ, SGO1, CENPS, CLSPN, KIF11, TACC3, TNFRSF4, SMC2, RFC3, PCNA, KIF4A, TMPO, NASP, CDC6, BUB1B, HDGF, ICOS, HMGB2, CCNB1, PLK1, KNSTRN, RANBP1, CD52, TCF19, COXFA4, MCM5, H2AZ1, GMNN, DLGAP5, KIF2C, CTSW, H2AC11, TYMS, ESCO2, CDCA8, KNL1, H1-4, DUT, CCNB2, CENPF, RAP2A

Column: Table_5.xlsx-Summary-Unnamed_8
Caption: Click here for additional data file
Genes (110): TUBA1B, GSTT1, PLD4, GNB4, CNRIP1, RAP2A, BCL2A1, TIFAB, DCX, RTN4RL2, AIF1, LY75, RGS18, TIMD4, DNASE1L3, PLBD1, CDKN2D, CD74, CXCL16, GRN, SCPEP1, NAAA, ANXA3, IDH1, CD83, H2AZ1, MT2A, CST3, RAB32, PLA2G7, DUSP2, LDHA, CARD9, SLAMF8, EMILIN2, SH3BGRL, CSF2RB, FGL2, NAPSA, RAB30, TPM4, PALM2AKAP2, CLEC9A, CFP, BIN1, IFI30, COXFA4, UGCG, PTGIR, SERPINE1, BAG2, PRKAR2B, PKIB, PYCARD, CD86, GPBAR1, SGK1, MPEG1, OXT, IL1B, LGALS1, GLIPR2, RGS10, GUCY1B1, LDHB, PIM3, FSCN1, TAMALIN, CXCL9, RGS1, CAPG, GSN, TCF4, CCDC88A, B3GALT2, ZNF366, TOP2A, PLGRKT, WDFY4, NR4A1, CTSS, GPR183, TUBA1A, ANPEP, FLT3, CLIC2, STOM, EBI3, EVA1B, PXDC1, TBC1D4, PPP1R14A, CREBL2, NET1, TM4SF5, BASP1, CLEC3B, BATF3, PSAP, LRRK2, DUT, ARHGAP18, PARM1, IL18BP, SLAMF7, GPM6A, CD40, CKB, NPC2, BHLHE40

Column: Table_5.xlsx-Summary-Unnamed_9
Caption: Click here for additional data file
Genes (43): DERL3, RTN4RL2, CD74, CD83, BASP1, PIM3, WDFY4, TCF4, UGCG, GPR183, VPREB3, CD19, EAF2, FCRLA, CXCR5, DUSP2, CXCR4, CCR7, MS4A1, RGS16, SPIB, CRIP1, CARD9, BHLHE41, BTK, TNFRSF13B, MEF2C, LMO2, LTB, CR2, TNFRSF13C, EHD3, BANK1, BHLHE40, LRRK2, LY75, IRAG2, CD79B, NREP, NR4A1, PLD4, MYC, NAPSA

Column: Table_5.xlsx-Summary-Unnamed_10
Caption: Click here for additional data file
Genes (115): ATP5F1A, FAM241B, FNBP1L, NDUFS1, PLEKHB1, IRF6, ETHE1, LGALS1, H2AZ1, GCHFR, TNNI3, TMEM92, CKB, COX7A2, FABP5, COXFA4, LGALS3, MTUS1, HTATIP2, ID1, CBLIF, BCL2L14, NOXO1, C1QBP, ALDH1A1, FTL, PDLIM4, TNFRSF13B, MLPH, ARPC1A, SMIM5, NOSTRIN, TMEM125, FABP3, C17orf58, IFRD2, GIPC2, CYSTM1, LDHB, ATP4B, CTSV, BCAT2, PA2G4, PRDX5, SLC25A5, CD24, MT1E, RAB11FIP2, REXO2, GAMT, CSRP2, SGK2, CHP1, EIF5A2, HEBP2, MAPK13, TSTD1, FAM162A, IL20RA, MYZAP, PYCARD, TAX1BP3, ACSS1, PRR15L, BOLA3, PALM2AKAP2, MDH1, TIMM8A, AK1, CNN3, SFTA2, HSPB1, TMEM54, CYSRT1, HMGB1, RGS18, SNX1, ATP5MC1, LMNA, JUP, PIM3, SLC25A4, ANXA10, KRT10, BATF2, RHOC, IDH2, CA9, ALDH3B1, PLGRKT, ARHGAP18, TOMM5, EGR1, LAP3, CDC42EP1, ID3, CA2, SH3BGRL2, TXN, SH3YL1, KNG1, MCRIP2, ANKRD1, UQCRQ, SLC5A1, HOOK1, ISOC1, HPGD, ZFP36, BAIAP2L1, QPRT, EVA1B, PCYT2, MT2A, AVPI1

Column: Table_5.xlsx-Summary-Unnamed_11
Caption: Click here for additional data file
Genes (121): CLEC3B, ARAF, LTC4S, SRGN, GZMB, HRH4, ATF3, C5AR1, LOXL1, NLRP3, HMGB2, TUBB6, PALM2AKAP2, FCGR2B, SERPINE1, NFKBIA, BGLAP, TNF, EBI3, PDK4, THBS1, SLC7A8, RNASE4, S100A10, IRF1, PKIB, DTX1, LMO2, RARRES2, MAFG, MS4A2, TXNIP, IL33R, TMEM207, PDE4A, CXXC5, GLIPR2, KIT, BHLHE40, CCNG1, KLF10, CSTB, KCNQ1, VIM, CAPG, DZIP1, SH3BGRL, IER3, LAMB1, SLAMF7, CCL3, CAPN5, METRNL, LTB4R, AHNAK, CSF2, FCER1A, ANXA1, HPGD, CDKN1A, GCSAML, MSX1, DHRS9, FTL, AOAH, IKZF2, NDRG1, PTGS2, DUSP6, FN1, WEE1, TCF7, CCL4, TUBA1B, FOSB, EMILIN2, ECM1, RGS18, PSAP, HS3ST1, BASP1, TNFRSF18, GATA1, MAGI3, CCDC88A, GNG11, PLA2G7, SERPINB6, RGS1, IL4, LAP3, ITPK1, VCL, SOX4, BCL2A1, VIPR2, NCF4, HDC, PTGS1, ZFP36, SPTA1, TPSB2, ENC1, DUSP1, CCL2, IER2, KLF6, TNFRSF9, JUNB, SLC20A1, TXN, GATA2, CSF1, PMP22, NFKBIZ, MGST1, TYROBP, EGR1, RNASE6, ALOX5AP, LMNA

Column: Table_5.xlsx-Summary-Unnamed_12
Caption: Click here for additional data file
Genes (183): FOXA2, LGALS3, ATP8B1, HERPUD1, HNF4G, H2BC18, GADD45G, CDHR2, SH3YL1, KRT23, KRT8, SH2D7, PCP4, MAP2, PHLDA1, CD2AP, SYNE2, RND3, ASCL2, TMEM45B, PLK2, GALNT5, FBP1, HOXA3, ARHGAP18, CDH1, SOX4, LTC4S, HBEGF, SPINT2, RAP2B, ENC1, CPD, CRIP1, NOSTRIN, MATN4, PPP2R3A, AKAP1, SPATS2L, CD24, ATP5F1A, NR4A1, MDK, TSPAN1, OVOL2, GCHFR, C1R, SYNE4, HOOK1, DSP, SPTBN1, ALOX5, ATF3, FOXA1, UGCG, GARIN4, CTTN, CELA1, SDC3, ALDH2, GIPC2, KLF4, TJP2, CAPN2, HSPA1A, MSMO1, TUFT1, KRT18, CTNNA1, HES1, CXADR, KRT7, MAFA, FOS, JUNB, TCF7L2, TSPO, RAB25, KCNK1, SDC4, NIPSNAP2, FDFT1, PTGS1, JUN, MANSC1, BTG2, IER2, EGR1, ITGB4, SERPINA1, ANK3, LMO2, BICDL2, C2CD4B, GPSM2, GNG13, SNORC, CXXC5, MECOM, ACTG1, AFDN, CASP6, BRCA2, PERP, DAB2, KCTD20, NET1, CLU, S1PR1, TM7SF2, DDR1, EME2, TRIM2, HSPB1, BMX, APP, RASSF7, SHROOM3, AVIL, CBS, HSPH1, RFLNA, TNFRSF21, LTF, QPRT, PTPRF, ALOX5AP, LGR4, FAM20C, DAAM1, EPS8, PLPP3, RAB11FIP1, TPM1, ARL11, NHSL1, MAL2, IRAG2, AP1M2, EPN2, CCL25, STRBP, GRTP1, TNFRSF12A, TAMALIN, PLEKHB1, PLPP2, KLF3, MAFF, ISOC1, EPCAM, FBLIM1, SDR16C5, HEPACAM2, CYSTM1, ENPP4, EHF, RGS13, POU2AF3, LZTS1, EHD4, EPHB1, C1S, ELF3, ANXA4, CDC42EP1, SPON2, IL17RB, CLDN4, IGFBP2, DUSP1, CIST1, TSPAN6, TBXAS1, MXD3, FMN1, PDLIM1, KRT10, PIK3C2G, KRTCAP3, VIL1, SPIB, SMAD1

Column: Table_5.xlsx-Summary-Unnamed_13
Caption: Click here for additional data file
Genes (158): MYO10, CAMK2D, LRRC8A, FBN1, IER5L, ACKR4, CITED1, AP1M2, BMP2, ABCC8, TUBA1A, FKBP4, PIK3C2G, FAM162A, ID1, NR2F2, GRIA3, ISL1, GARIN4, PDGFA, PCSK1, DNAH7, CD36, COL18A1, FAM241B, SCG2, MT1E, AKAP4, PCSK1N, SCGN, RORC, SST, MT1A, GAMT, TTR, GCG, STRBP, LYPD6B, A1CF, CAMK2B, KPNA2, ARHGAP29, KRT10, PEG3, CLDN3, MT2A, CTSV, ATP8B1, CCDC88A, CDKN1C, MAP2, VIL1, DNAJC12, SELENOP, KLF10, SMOC2, TM4SF4, MSMO1, MDK, LXN, LMCD1, CFI, HOPX, EGR1, UCHL1, FOS, LHX5, AHCYL2, CAMK2N1, CCDC34, ETS2, TSTD1, SLC35F3, JUNB, MBOAT4, GOLM1, KCNK16, VCAN, ARHGAP18, CLU, RARRES2, GLO1, ATP1B1, PRKAR2B, CCL21, SNX1, HSPB1, KRT20, RHOU, TMEM158, TMEM151B, TSC22D2, SYNE4, ARHGAP28, EHF, BAMBI, C17orf58, DIRAS3, PKIA, SCG3, BCAS1, CENPS, CHGA, CEBPD, KHNYN, NQO1, TSC22D1, RESP18, GIPC2, PCLO, IRF6, CD99, GSTM3, CNN3, NDRG1, SCG5, MSH6, FGF14, ARAF, B3GNT4, FBLIM1, S100A13, PSMB5, F10, EPHX1, ELAVL4, STARD10, MAP1B, IER2, NPDC1, CBR1, RHPN2, CARTPT, ESRP1, JUN, ANK3, CPE, MARVELD3, RIMBP2, HEPACAM2, CP, FXYD6, ATF3, KIF21A, TMEM125, ELF3, FOXA2, BOK, GHRL, DSP, ITGA6, C2CD4B, SOX4, LSR, MVD, SERPINA1, CNRIP1, NTNG2

Column: Table_5.xlsx-Summary-Unnamed_14
Caption: Click here for additional data file
Genes (244): LGMN, COL3A1, CHI3L1, BARX1, ALDH1A2, ANPEP, S100A14, PMEPA1, CCN2, INHBA, GLIPR2, IL1R2, TMEM176B, EVA1B, CXCL5, ALDH2, PITX1, CLU, TNFRSF6B, LAMA4, TPM1, CNN3, CAMK2N1, COL4A6, DLL4, CDC42EP5, CALML4, ANGPTL2, NID1, RELL1, CD99, FTL, SLPI, NRG1, F2RL2, PTGS1, COL12A1, COL1A2, DLL1, HEBP1, CCN1, LUM, LIPA, S100A16, DRAM1, HOXA3, PCOLCE, COL4A1, LTBP1, F3, LTBP4, PRRX2, ELANE, DPT, TNFSF13B, ALDH3B1, COL8A1, SOX4, ISLR, C3, ARAF, LAMB1, IGFBP6, TBXAS1, PDLIM4, IGFBP3, SPARC, YBX3, FSTL1, NR2F1, PTGES, RASL11A, C1R, TSPAN6, THSD4, SERPING1, CCND1, FGF7, EMP2, WNT5A, EIF4EBP1, LGALS1, FADS3, ETS2, CXCL9, ALOX12, QPRT, FXYD6, TFPI, SDC2, SNAI2, GNB4, CRISPLD1, FAP, EREG, MXRA8, LOXL2, CXCL3, KDELR3, DKK3, DSEL, ADM, GDF15, THY1, C1S, ACTA2, PDLIM1, PDPN, CDH11, OLFML2B, VCAN, BMP5, PLAU, C1QTNF5, PLAC9, PID1, CCDC80, EHD2, FOXF1, PDE4A, ECRG4, BMP7, ISL1, FBLN1, SH3BGRL, UNC5B, PALM2AKAP2, TIMP3, TMEM176A, ARHGAP29, CXCL10, HSPA1A, MANSC1, RNASE4, COL5A2, APOD, COLEC12, FN1, SPON2, COL1A1, SCARA5, PCSK6, FBN1, HOXA5, SAA2, TBX3, SLC40A1, SERPINH1, FAT4, CAV1, HTRA1, SGCE, SLC16A7, CEBPD, BAMBI, FILIP1L, PLPP3, HSPB8, CDKN1C, CALD1, ALDH1A3, TGFB2, PDGFRA, APP, CPE, MXRA5, MMP2, STC1, TMEM190, PHLDA1, CKAP4, COL18A1, EDNRB, ID3, ACKR4, RARRES2, TMEM158, AKR1C4, VEGFC, TSPAN4, NREP, CXCL14, TCF4, PTN, MAP1A, CTSK, POSTN, TGFBI, SELENOM, BMP2, P4HA2, TUBA1A, SPON1, VIM, PPP1R14A, ADAMTS4, TCIM, PROCR, TCF21, NID2, TM4SF1, SMAD1, BMP4, HTRA3, COL5A1, IGFBP4, DCN, SELENOP, GJA1, COL4A5, MDFI, APOE, COL6A1, RAMP2, CFD, SRPX2, VCAM1, MMP12, CCDC88A, DTX1, CSRP2, TIMP2, ARHGAP28, IGFBP5, PLAT, S100A13, OLFML1, CLIC2, IGFBP7, FNDC5, IGFBP2, NUPR1, LOXL1, PLOD2, HOXB2, EFEMP2, CLEC3B, EFEMP1, HAS2, MDK, HMGB1, GPX8, RECK, MRC2
